Paper: PMC10150536
Source: Rummagene, which extracts columns of genes from supplementary tables. Genes are given as human symbols even where the study used another organism, and not in the table's order.

Column: 13059_2023_2920_MOESM1_ESM.docx-0-Region
Caption: preoperative (Pre-OP) and postoperative (Post-OP) blood draws of 85 stage I-II CRC patients (Table **1**)  Additional file 1. Supplementary material, Supplementary methods, tables, and figures [12, 16, 24, 33, 35–43]
Genes (12): AMER1 APC BRAF FBXW7 KRAS NRAS PIK3CA SMAD2 SMAD4 SOX9 TCF7L2 TP53
